Paper: PMC5413409
Source: Rummagene, which extracts columns of genes from supplementary tables. Genes are given as human symbols even where the study used another organism, and not in the table's order.

Column: NIHMS832532-supplement-6.xlsx-ST5-models_females_agemenarche-Unnamed_1
Caption: for age at menarche in women (we have no such comparable measure for men) (**Supplementary Table 5**)
Genes (28): FANCL GPRC5B KCTD15 PTBP2 TNNI3K TFAP2B NEGR1 NRXN3 LMX1B MTIF3 QPCTL MTCH2 CADM2 PRKD1 POMC LINGO2 LRP1B ETV5 FTO TMEM18 MAP2K5 TMEM160 SLC39A8 ADCY9 FAIM2 MC4R BDNF NUDT3

Column: NIHMS832532-supplement-4.xlsx-ST3_snpxage_allestimates-Unnamed_2
Caption: positive estimated interaction effect for rs987237 (in TFAP2B; βinteraction±[se] = 0.308[0.085]) (Table 3 and **Supplementary Table 3**)
Genes (14): NEGR1 GPRC5B TMEM18 MAP2K5 PRKD1 FTO SH2B1 LMX1B MTCH2 LINGO2 TFAP2B PTBP2 TNNI3K MC4R

Column: nihms832532.nxml--European_ancestry
Caption: significant SNP-by-Wave interactions when comparing aged 18–20 year olds between Waves II and III (**Table 4**)  The SNPx Wave associations with BMI for age-matched individuals across 2 waves for SNPs associated with slope of BMI at p<0.05 within each race/ethnic group and the meta-analyzed sample.aGeneNEGR1PTBP2SEC16B /LZTR2TMEM18RBJ/ADCY3/ POMCTFAP2BLRRN6CLMX1BMTCH2PRKD1SH2B1FTOMC4RQPCTL/GIPRETV5/SFRS10/DGKGGene desert;GNPDA2MAP2K5/LBXCOR1TNNI3KGPRC5B/IQCKLZTR2GNPDA2MAP2K5GPRC5B
Genes (30): SH2B1 TMEM18 TMEM160 TFAP2B GNPDA2 PTBP2 ADCY9 MTIF3 TNNI3K MC4R LRP1B LINGO2 FTO MAP2K5 MTCH2 QPCTL PRKD1 SLC39A8 NUDT3 GPRC5B FANCL KCTD15 NRXN3 NEGR1 POMC ETV5 LMX1B FAIM2 BDNF CADM2

Column: nihms832532.nxml--Unnamed_1
Genes (16): MAP2K5 NEGR1 PTBP2 FTO TNNI3K SH2B1 GNPDA2 PRKD1 LINGO2 MTCH2 TFAP2B LMX1B SEC16B GPRC5B TMEM18 MC4R

Column: NIHMS832532-supplement-2.xlsx-ST1_published_estimates-Unnamed_1
Caption: SNPs associated with BMI reported by the Genetic Investigation of ANthropometric Traits (GIANT) consortium (**Supplementary Table 1**)
Genes (20): NEGR1 FAIM2 SH2B1 FANCL LRP1B TFAP2B PTBP2 ADCY9 KCTD15 BDNF CADM2 MC4R SLC39A8 TMEM18 TNNI3K MTIF3 FTO LINGO2 PRKD1 NRXN3

Column: NIHMS832532-supplement-5.xlsx-ST4_snpxwave_allestimates-Unnamed_2
Caption: when comparing aged 18–20 year olds between Waves II and III (Table 4 and **Supplementary Table 4**)
Genes (15): GPRC5B NEGR1 PTBP2 SEC16B SH2B1 LINGO2 PRKD1 TNNI3K LMX1B MTCH2 TMEM18 TFAP2B FTO MAP2K5 MC4R
